Source: Rummagene, which extracts columns of genes from supplementary tables. Genes are given as human symbols even where the study used another organism, and not in the table's order.

Genes (7): GAPDH HMOX1 PTGS2 HSPA1A IL6 NQO1 SLC7A11
Column: 13229_2021_447_MOESM1_ESM.docx-0-Table_S1_A-D_Methods_Sequences_of_real-time_PCR_primers
Caption: cellular RNA was isolated from PBMCs and complementary DNAs were synthesized as previously described [**1**]  Additional file 1. Additional Files: Table S1(A–D). Methods. Table S2. Characteristics of children who completed all visits vs children who dropped out of the study after 15 weeks. Table S3. OACIS-I scores not including severely affected subjects. Table S4. Descriptive analysis for raw total SRS-2 scores and subscale scores over all visits. Table S5. SRS-2 score means at each visit by intervention group, sulforaphane (SF) versus placebo (PL) (change from baseline). Table S6. SRS-2 washout effect (30–36 weeks) sulforaphane (SF) versus placebo (PL). Table S7. Descriptive analysis for total ABC scores and subscale scores. Table S8. ABC score means at each visit by intervention group, sulforaphane (SF) versus placebo (PL) (change from baseline). Table S9. ABC washout effect (30–36 weeks) sulforaphane (SF) versus placebo. Table S10. Length of exposure by fever response: SRS-2. Table S11. Length of sulforaphane (SF) exposure analysis by fever response: ABC. Table S12. Length of sulforaphane (SF) exposure by regression: SRS-2. Table S13. Length of sulforaphane (SF) exposure analysis by regression: ABC. Table S14. Mixed models accounting for treatment effect, visit and subject-specific random effect: SRS-2 total score and all subscales. Table S15. Mixed models accounting for treatment effect, visit and subject-specific random effect: ABC total score and all subscales. Table S16. Glutathione (GSH) variable means at each visit by intervention group, sulforaphane (SF) versus placebo (PL). Table S17. Descriptive analysis for glutathione (GSH) for total sample. Table S18. Univariate regression (ß) coefficients for sulforaphane (SF) compared to placebo (PL) for biomarkers (change from baseline). Table S19. Mean biomarker gene expression at 15 weeks of sulforaphane (SF) exposure (both groups) by regression (change from baseline)

Genes (6): MT-CO2 HSPA1A NQO1 IL6 SLC7A11 HMOX1
Column: 13229_2021_447_MOESM1_ESM.docx-18-

Genes (6): HSPA1A HMOX1 SLC7A11 IL6 NQO1 PTGS2
Column: 13229_2021_Article_447.nxml--Unnamed_0
Caption: HSP70 (p = 0.04), COX-2 (p = 0.02) and TNF-α (p = 0.04; Table **9**)  Mean biomarker gene expression at 15 weeks of exposure to sulforaphane by presence or absence of fever effect (natural log transformed values for change from baseline)NQO1xCTHO-1HSP70HSP27IL-6IL-1βCOX-2TNF-α

Paper: PMC8146218
